Paper: PMC3073910
Source: Rummagene, which extracts columns of genes from supplementary tables. Genes are given as human symbols even where the study used another organism, and not in the table's order.

Column: 1756-0500-4-88-S3.XLS-Sheet1-Gene
Caption: entities are provided as supplementary tables (additional file 1, additional file 2, additional file **3**)  Additional file 310 vs. 15 annotated entities. Spreadsheet of all annotated significantly differentially regulated entities between 10 and 15 dpf. Includes p-values, fold change, direction of regulation, and annotation information  Click here for file
Genes (255): ABCC4, ABCG2, ABO, ABRA, ACKR5, ACSS1, ACTN2, ADK, ADSL, ADSS1, AGL, AGR3, AGXT, AHNAK, AKIRIN2, ALDOA, ANAPC7, ANGPTL2, ANGPTL7, ANKRD23, ANXA11, ANXA13, ANXA5, ANXA9, APOD, APOH, ARHGEF4, ARL4D, ARVCF, ASAH1, ATP5MC3, BCL2L1, BDH2, BMP2, BRI3BP, C1QBP, C4A, C7, CAPN1, CAV2, CCL16, CD83, CDC42EP3, CDH17, CFC1, CFD, CFI, CHD5, CHORDC1, CIDEC, CLDN3, CNDP2, CNPY2, COL12A1, COL1A1, COL4A2, COL6A2, COL6A3, COL9A1, COL9A3, COMT, COX5B, CP, CPOX, CRY1, CRYBA1, CRYBB1, CSRP1, CTSS, CXXC5, CYP46A1, DCN, DDX43, DES, DHRS7B, DKK3, DMXL2, DOCK10, DPYSL3, DPYSL5, DTNBP1, DTX3L, DYRK2, EIF1AX, EIF4H, ETS2, EZR, F10, F2, F2RL1, F7, FABP3, FABP4, FADS2, FERMT3, FGF18, FGFBP1, FGFBP2, FKBP15, FOXP4, FREM1, GADD45A, GADD45G, GBP1, GMFG, GNA13, GPM6B, GRN, GSN, GSTT1, HACL1, HAO2, HAUS6, HAUS7, HDLBP, HES5, HES6, HTRA1, HYAL2, IFIH1, ITGA10, ITGA8, KCNG2, KEAP1, KLF4, KLHL41, KNG1, LAMA2, LAMA4, LAMP3, LCTL, LGALS2, LIM2, LIPA, LPL, LRRN1, MEF2C, MLC1, MPI, MPO, MRPL27, MRTO4, MYBPC3, MYH7, MYL2, MYL7, MYL9, MYOC, MYOZ2, NCEH1, NEB, NELFCD, NEXN, NFYB, NKX3-1, NLRP3, NR2F2, NSG1, NSL1, NSUN5, NT5C2, NUGGC, OGN, OTOA, PCDH18, PCOLCE, PDXK, PEMT, PFDN5, PGAM2, PHETA1, PIK3CA, PIM3, PKN1, PLEKHB2, PLS1, PLS3, PPFIBP2, PRDM9, PRKCSH, PSAP, PTGES, PTGIS, PXMP2, QRICH2, RCAN2, RCC1, RDH8, RDX, RHAG, RHBDL2, RHOF, RNFT2, RPIA, RPTN, S100A11, SAT2, SCARB2, SERPINF1, SERPING1, SLC1A2, SLC22A7, SLC26A6, SLC3A2, SLC43A3, SLCO1C1, SLIT1, SMTNL2, SNX3, SOD2, SP5, SPARC, SQOR, SSPN, STAT1, STMN4, SYAP1, SYS1, TAC1, TAGLN, TARS1, TCHH, TFRC, TGM2, TIRAP, TLN1, TM4SF5, TMOD4, TNNC1, TNNT2, TNNT3, TOB1, TPM1, TPM3, TPST2, TRDN, TRIM23, TRIM25, TRIM36, TRIM63, TSPAN9, TTN, TTPA, TUBB2A, UGP2, UHRF1, UROS, USP39, XIRP2, ZEB2, ZFC3H1, ZNF333, ZNF385D, ZNF451, ZNF704

Column: 1756-0500-4-88-S11.XLS-Sheet1-Gene
Caption: additional file 7, additional file 8, additional file 9, additional file 10, additional file **11**  Additional file 1153 vs. 59 annotated entities. Spreadsheet of all annotated significantly differentially regulated entities between 53 and 59 dpf. Includes p-values, fold change, direction of regulation, and annotation information  Click here for file
Genes (16): ANAPC7, CCL16, CHIA, CHN1, DAG1, DNM2, GATD3, GNA13, GSTP1, HSPA4L, ITIH3, LPGAT1, PLEKHA2, TMEM100, UQCRH, ZNF41

Column: 1756-0500-4-88-S5.XLS-Sheet1-Gene
Caption: (additional file 1, additional file 2, additional file 3, additional file 4, additional file **5**)  Additional file 520 vs. 25 annotated entities. Spreadsheet of all annotated significantly differentially regulated entities between 20 and 25 dpf. Includes p-values, fold change, direction of regulation, and annotation information  Click here for file
Genes (17): ABCD4, AGR2, ALAD, BCAP29, COX5B, CPOX, FABP2, LRRN1, MYOZ1, PPP1R3D, RAB10, RAB7A, RHAG, S100A11, ST6GALNAC1, TCF23, TNNI2

Column: 1756-0500-4-88-S8.XLS-Sheet1-Gene
Caption: additional file 4, additional file 5, additional file 6, additional file 7, additional file **8**  Additional file 835 vs. 41 annotated entities. Spreadsheet of all annotated significantly differentially regulated entities between 35 and 41 dpf. Includes p-values, fold change, direction of regulation, and annotation information  Click here for file
Genes (20): ASAP1, BCAT1, CDH15, CDK2AP1, CUL5, DHRS3, EVPL, ITIH4, KAT7, MPZ, MPZL2, MRPS31, MS4A12, NSL1, PAXBP1, PDE6G, PINK1, S100A11, SLC5A3, TIMP2

Column: 1756-0500-4-88-S12.XLS-Sheet1-Gene
Caption: additional file 8, additional file 9, additional file 10, additional file 11, additional file **12**  Additional file 1259 vs. 65 annotated entities. Spreadsheet of all annotated significantly differentially regulated entities between 59 and 65 dpf. Includes p-values, fold change, direction of regulation, and annotation information  Click here for file
Genes (17): AGR3, CERK, CR1, DBI, DHRS13, DNM2, FCGBP, GNB1L, GRN, GSN, GSTP1, IFI44, MUC5AC, NMT2, TECTA, TIMP2, UPK1A

Column: 1756-0500-4-88-S6.XLS-Sheet1-Gene
Caption: additional file 2, additional file 3, additional file 4, additional file 5, additional file **6**  Additional file 625 vs. 30 annotated entities. Spreadsheet of all annotated significantly differentially regulated entities between 25 and 30 dpf. Includes p-values, fold change, direction of regulation, and annotation information  Click here for file
Genes (25): ADSS1, AGL, ANXA5, CFAP161, CKAP5, CLDN4, COX6B1, ERMAP, FABP4, GATD3, GSN, GSTP1, HES5, LGALS3BP, LIPG, MAP1A, MYOC, NUP205, ORC5, PYGM, RBM4B, STK17A, TCHH, TMEM187, VTN

Column: 1756-0500-4-88-S16.XLS-Sheet1-Gene
Caption: additional file 12, additional file 13, additional file 14, additional file 15, additional file **16**  Additional file 1683 vs. 89 annotated entities. Spreadsheet of all annotated significantly differentially regulated entities between 83 and 89 dpf. Includes p-values, fold change, direction of regulation, and annotation information  Click here for file
Genes (39): ACIN1, AGXT, ANPEP, BTBD10, CACNG1, CDCA7, COMMD2, CRYAB, CTSL, DSCAM, FANCD2, GADD45B, GAPDH, GATD3, GHR, GPS2, IKZF3, MAP1LC3B, MMADHC, MTHFD1, NKAPD1, PAPOLA, PRMT7, PSME3, RGCC, RNF166, RPS9, S100P, SDHB, TBC1D15, TCAP, TCP11L2, TIRAP, TRABD, TRIM55, TUBE1, TXNIP, VPS37A, ZNF568

Column: 1756-0500-4-88-S2.XLS-Sheet1-Gene
Caption: approach. Using a t-test assuming unequal variance (Welch) (p ≤ 0.01, fold change ≥ **2**)  Additional file 205 vs. 10 annotated entities. Spreadsheet of all annotated significantly differentially regulated entities between 5 and 10 dpf. Includes p-values, fold change, direction of regulation, and annotation information  Click here for file
Genes (672): A2M, ABCF1, ABCG2, ABHD10, ABHD17B, ABHD4, ABI3BP, ACACA, ACAT1, ACP1, ACP5, ACSL1, ACSS3, ACTN1, ACVR1, ADAMTS1, ADK, ADO, AGGF1, AHNAK, AK7, AKR1A1, AKTIP, ALAD, ALOX5AP, ANKRD13D, ANKRD6, ANXA11, ANXA13, ANXA4, ANXA6, AP1M1, AP1S2, APOB, APOD, ARF4, ARFRP1, ARHGAP20, ARL3, ARPC1A, ARPC2, ARPC3, ARPC4, ARVCF, ASB11, ATOX1, ATP1B2, ATP5MC3, ATP5PF, ATP6AP2, ATP6V0E1, ATP6V1G1, ATP6V1H, BCAP31, BCL11A, BDH2, BHLHE22, BLOC1S6, BLVRB, BMPER, BPNT1, BPTF, BRD2, BRD7, BRI3, BRPF3, BTN2A1, C1QBP, C4A, C5orf15, CABP4, CALR, CALU, CANX, CAP1, CAPN2, CAPZA2, CARTPT, CASP14, CAV2, CBR1, CCDC122, CCL16, CCN1, CCNB2, CCND2, CCPG1, CCT3, CD302, CD40, CD68, CD81, CD9, CDC42, CDC6, CDH17, CDX1, CEBPA, CEBPB, CENPV, CEP295, CERS2, CERS5, CFC1, CHCHD2, CIRBP, CKS1B, CKS2, CLDN3, CLDN6, CLIC2, CLN8, CLNS1A, COIL, COL4A2, COL4A3, COPA, COPB1, COPE, COPZ1, COQ4, CORO1C, COX5A, COX7A2, COXFA4L2, CP, CPN1, CPNE2, CREG1, CRTAP, CRYL1, CSTB, CTCF, CTH, CTSA, CTSB, CTSC, CTSL, CUL5, CUX1, CWC25, CXCR4, CYB5A, CYB5R3, CYC1, CYP2D6, CYTL1, DAO, DARS1, DAZAP1, DBI, DBN1, DEGS2, DENND2D, DENND6B, DGKD, DHRS12, DHRS13, DHRS4, DHX8, DKK1, DKK3, DLD, DLST, DNAJA1, DNAJA3, DNAJA4, DNASE1L3, DNMT3A, DOCK8, DPH5, DPYSL3, DRAXIN, DSC1, DTX3L, DTYMK, DUT, DYM, E2F6, EDF1, EEF1D, EEF2, EEF2KMT, EGFL7, EGLN1, EHBP1L1, EHD4, EIF1AX, EIF3G, EIF3H, EIF3K, ELMOD2, ENO1, EOGT, EPB41L3, EPHA7, ESYT1, ETFA, ETS1, ETS2, EXOC1, EZR, F11R, F5, FAM13A, FAM43A, FARP1, FBP1, FBXO38, FCGBP, FDPS, FEM1B, FETUB, FGB, FGFRL1, FIGLA, FKBP10, FKBP1A, FKBP4, FKBP7, FKBP9, FLI1, FLNA, FLNB, FLNC, FSTL1, FTCD, FYTTD1, G6PC1, GADD45B, GADD45G, GALE, GBGT1, GCLM, GCSH, GDPD3, GGH, GGNBP2, GIMAP7, GMNN, GNAI1, GNAI2, GOLGB1, GOT1, GOT2, GPR180, GPX4, GREB1L, GRK5, GSN, GSTK1, GSTT1, GTF2IRD2, GYG1, H1-10, H2AZ2, HABP4, HADH, HAPLN3, HDLBP, HEBP2, HERC3, HES1, HES5, HES6, HIRIP3, HLA-B, HMGB3, HMGXB4, HNMT, HNRNPK, HPRT1, HPS3, HS3ST1, HSBP1, HSP90B1, ID2, IFI30, IFI44, IGFBP6, ING5, INKA1, IQGAP1, IQGAP2, IRF2, IRX5, ISCU, ITGA10, JARID2, KCNJ8, KHK, KIAA0232, KIF22, KIF2C, KIF9, KLF2, KLF6, KRTCAP2, LAMB1, LARP6, LARS1, LARS2, LCP2, LGMN, LIPA, LIPG, LNX1, LRG1, LZTS2, MACROH2A2, MAD2L1, MAD2L1BP, MANF, MAP1LC3C, MAP2K6, MAPKAPK2, MAT1A, MAT2A, MBP, MDH2, MEF2A, MEPCE, MGAT2, MICALL2, MIF, MIPEP, MIXL1, MKI67, MLKL, MPZL2, MRPS30, MRPS5, MSH2, MSI2, MSRA, MT-ND4, MT-ND5, MTBP, MTCH2, MTOR, MUC2, MYCBP2, MYF5, MYH11, MYH2, MYH9, MYL9, MYO1B, MYOC, MYOF, NACA, NAGA, NASP, NAXE, NDNF, NDUFA2, NDUFA7, NDUFB1, NDUFB10, NDUFB2, NDUFB9, NDUFC1, NDUFS4, NDUFV1, NEK6, NELFA, NFKB1, NFS1, NID1, NKX2-3, NMRK2, NNT, NOS2, NOSTRIN, NR2F2, NRAP, NSG2, NSMCE4A, NTPCR, NUB1, NUP98, ODF2L, OIP5, OSBPL6, OXSR1, P4HB, PAFAH1B3, PAK3, PAPSS2, PARP9, PAX6, PCDH18, PCLAF, PDCD6, PDIA2, PDIA4, PDIA6, PDLIM4, PEBP1, PEDS1, PEPD, PFDN5, PGRMC2, PHAX, PIBF1, PIGP, PIM3, PIP5KL1, PKMYT1, PLA2G12B, PLAAT4, PLAC8L1, PLEKHF1, PLIN2, PLPP2, PLS1, PLXND1, PMPCB, PNN, PODXL, POLD4, POMP, PPA1, PPIB, PPIG, PPP1R12A, PPP1R14A, PPP1R1B, PPP1R9A, PPT1, PRC1, PRDM12, PRDX3, PRDX4, PRDX5, PRDX6, PRORP, PRPF3, PSMA1, PSMB2, PSMB6, PSMB7, PSMC5, PSMD1, PSMD14, PSMD6, PSME2, PTPN4, PTPN6, PTPRF, PTPRN2, PUS3, PWWP3B, PXN, PZP, RAB1A, RAB27B, RAB35, RAB6B, RAB7A, RACGAP1, RANGAP1, RB1CC1, RBM4B, RBMS2, RBP1, RDH12, RDH8, RDX, REEP5, RERG, RGS3, RGS5, RHOC, RHOF, RHOQ, RIOK3, RLF, RNF122, RNPC3, ROMO1, RPL10, RPL12, RPL21, RPL26, RPN1, RPN2, RPP30, RPS12, RPS15A, RPS5, RPTN, RRAGA, RRBP1, RSBN1L, RTN3, RXYLT1, SAR1A, SART1, SART3, SAT1, SCFD2, SCGN, SDCBP, SEC24A, SEC24D, SEC61B, SEC61G, SERINC1, SERP1, SERPINB6, SERPINH1, SESN1, SESN3, SFRP1, SFRP5, SH3BGRL, SIDT2, SIN3A, SINHCAF, SIRT3, SIX1, SIX3, SLC16A1, SLC19A3, SLC22A7, SLC23A1, SLC25A32, SLC27A2, SLC2A3, SLC35F6, SLC39A11, SLC3A2, SLC45A3, SMNDC1, SMTNL2, SNIP1, SNX4, SOD2, SOD3, SOX21, SP5, SPAG7, SPART, SPECC1L, SPIC, SPTAN1, SRI, SRP14, SRRM1, SRSF2, SRSF3, SRSF7, SSNA1, SSR2, STK26, SUCLG2, SUGCT, SUMO3, SUSD6, SVEP1, SYS1, TAGLN, TAOK3, TAP1, TBC1D9, TCHH, TCN2, TCP1, TESMIN, TEX9, TFG, TGFBI, THOP1, TIMP2, TLCD3A, TLN1, TMEM100, TMEM14C, TMEM237, TMEM258, TMPRSS4, TNPO3, TOP1, TOX4, TP53BP1, TP53INP2, TPD52, TPM1, TPM3, TPM4, TRIB2, TRIM16, TRIM25, TRIOBP, TSPAN1, TSPAN3, TTC31, TTPA, TUBA1C, TUBB3, TUSC3, TWF1, TXNIP, U2AF1, UBA1, UBA52, UBQLN4, UBTF, UFC1, UFD1, UGDH, UGP2, UHRF1, UPF1, UQCRB, UQCRC2, UQCRH, UROS, USP28, USP39, UTP14A, UTP18, UTRN, VAPB, VDAC1, VDAC2, VPS16, VPS4B, WDR76, WDTC1, XTBD1, YWHAE, ZBED1, ZBTB12, ZBTB16, ZBTB17, ZCCHC8, ZFP36L2, ZFYVE1, ZFYVE9, ZMYM4, ZMYND8, ZNF100, ZNF135, ZNF14, ZNF180, ZNF239, ZNF257, ZNF263, ZNF286A, ZNF385D, ZNF430, ZNF449, ZNF483, ZNF490, ZNF502, ZNF544, ZNF551, ZNF572, ZNF587, ZNF625, ZNF644, ZNF653, ZNF669, ZNF678, ZNF71, ZNF85, ZP2, ZP3, ZPLD1, ZPR1

Column: 1756-0500-4-88-S4.XLS-Sheet1-Gene
Caption: as supplementary tables (additional file 1, additional file 2, additional file 3, additional file **4**)  Additional file 415 vs. 20 annotated entities. Spreadsheet of all annotated significantly differentially regulated entities between 15 and 20 dpf. Includes p-values, fold change, direction of regulation, and annotation information  Click here for file
Genes (37): ANK1, BCL11A, C5, CLDN4, COL1A1, CREG1, CRY1, CRYBA1, CRYBB1, DIRAS2, DPYSL3, DUSP6, EIF4E2, EPOR, FGL2, FURIN, GIMAP4, GPM6B, HNRNPR, ITGA8, LGI1, LHX9, LIM2, LUM, METAP2, NEFL, NSG1, PPP2R5C, RAB10, RHAG, SP5, SPECC1L, STMN1, TCHH, USF3, ZEB2, ZNF776

Column: 1756-0500-4-88-S14.XLS-Sheet1-Gene
Caption: additional file 10, additional file 11, additional file 12, additional file 13, additional file **14**  Additional file 1471 vs. 77 annotated entities. Spreadsheet of all annotated significantly differentially regulated entities between 71 and 77 dpf. Includes p-values, fold change, direction of regulation, and annotation information  Click here for file
Genes (5): ADGRA3, C3, NOMO1, OS9, ZNF462

Column: 1756-0500-4-88-S7.XLS-Sheet1-Gene
Caption: additional file 3, additional file 4, additional file 5, additional file 6, additional file **7**  Additional file 730 vs. 35 annotated entities. Spreadsheet of all annotated significantly differentially regulated entities between 30 and 35 dpf. Includes p-values, fold change, direction of regulation, and annotation information  Click here for file
Genes (51): ACTN3, ADSS1, ALDOA, ANXA4, APOO, ARL3, ARPC1A, ASPH, BCAM, CASQ1, CKMT2, CLDN6, CNOT10, CP, CTCF, DNAJA1, EHBP1L1, EVPL, FABP2, GIMAP7, GSTP1, HRC, IL17D, KLF2, MDH2, MYBPC1, MYBPH, MYL3, MYOZ1, MYOZ2, NNT, NOC2L, OLA1, PDIA2, PDLIM7, PFKM, PYGM, RAD51D, RIPOR3, SLC1A2, STMN1, SYPL1, TMOD4, TNNT2, TNNT3, TPI1, TRUB1, TTN, UACA, UGP2, ZFYVE9

Column: 1756-0500-4-88-S10.XLS-Sheet1-Gene
Caption: additional file 6, additional file 7, additional file 8, additional file 9, additional file **10**  Additional file 1047 vs. 53 annotated entities. Spreadsheet of all annotated significantly differentially regulated entities between 47 and 53 dpf. Includes p-values, fold change, direction of regulation, and annotation information  Click here for file
Genes (22): AGT, AP2B1, CD302, CHIA, CMKLR1, COL2A1, COX5B, DRC4, ERN1, GNGT1, GOT1, HAUS7, IVL, LGALS2, MMRN2, MYH6, PDZK1, RBM39, S100A1, SCARB2, TECTA, TTC5

Column: 1756-0500-4-88-S1.XLS-Sheet1-Gene
Caption: using a sliding window approach. Using a t-test assuming unequal variance (Welch) (p ≤ 0.0**1**)  Additional file 102 vs. 05 annotated entities. Spreadsheet of all annotated significantly differentially regulated entities between 2 and 5 dpf. Includes p-values, fold change, direction of regulation, and annotation information  Click here for file
Genes (1051): A3GALT2, AAMP, ABCB8, ABCC1, ABCD3, ABCF1, ABCF2, ABCG2, ABHD14B, ABHD4, ABR, ACADM, ACIN1, ACO1, ACOX1, ACSM3, ACSS1, ACTR8, ADAD2, ADD3, ADGRA3, ADGRE1, ADORA2A, ADPGK, ADSL, ADSS1, AGFG1, AGL, AGO2, AGO3, AGPAT5, AHCYL2, AHNAK, AHSA1, AIFM1, AK2, AKAP10, AKAP9, AKIRIN2, AKT2, AKT3, AKTIP, ALAD, ALKBH1, ALKBH3, AMACR, AMFR, ANAPC1, ANGPTL2, ANKHD1, ANKRD11, ANKRD22, ANKRD28, ANP32A, ANXA11, ANXA13, ANXA4, AP1S2, AP2A1, APC, API5, ARAP3, ARCN1, ARF4, ARF6, ARID2, ARID4A, ARL2, ARL2BP, ARL5A, ARPC2, ARRDC2, ARVCF, ASB11, ASB13, ASB6, ASMTL, ATAD2, ATF7, ATIC, ATL3, ATOX1, ATP11B, ATP1A3, ATP5F1C, ATP5IF1, ATP5MC3, ATP6V0C, ATP6V1A, ATP6V1H, AZIN1, B3GLCT, BBS1, BCAP31, BCL11B, BCL2L1, BLMH, BLOC1S5, BLVRB, BMAL1, BMP4, BRAF, BRCA2, BRIX1, BTBD10, BTG1, BYSL, C12orf43, C1GALT1C1, C1QL2, C7, CACYBP, CAD, CALR, CAND1, CAPN2, CAPZA1, CARD8, CARTPT, CASP8, CBX1, CBX3, CCDC127, CCDC22, CCDC86, CCL16, CCNB2, CCNB3, CCNI, CCT6A, CCT7, CCT8, CD40, CD81, CD9, CDC16, CDCA7, CDK11B, CDK2AP1, CDKN3, CDT1, CEBPB, CEBPD, CEL, CENPE, CENPU, CEP295, CERK, CERS2, CETN3, CFD, CHCHD7, CHIA, CHLSN, CIC, CIDEC, CILK1, CIRBP, CKB, CLCNKB, CLDN3, CLDN4, CLEC4M, CLIC4, CLIP3, CLK2, CLNS1A, CLPP, CLTA, CMTM7, CNBP, CNIH4, CNOT8, CNOT9, COA4, COL10A1, COL2A1, COMMD2, COPB1, COPE, COPZ1, COQ6, COX7A2L, CPSF1, CPSF3, CPSF6, CPT1A, CRACDL, CRAT, CREM, CRY1, CRYAB, CRYGB, CRYL1, CRYZL1, CSK, CSNK1E, CSNK1G1, CSNK2A1, CSTB, CTCF, CTSA, CUL3, CUL5, CWC25, CXCL12, CXCR4, CXXC1, CYB5R3, CYC1, CYLD, CYP7B1, CYRIA, DAO, DAPP1, DBI, DBT, DCAF6, DCK, DCLRE1A, DCTN3, DCUN1D2, DDX18, DDX49, DDX5, DDX56, DECR1, DEGS2, DENND2D, DHRS7B, DHX37, DIMT1, DIS3, DLEC1, DLST, DNAJA1, DNAJB11, DNAJB12, DNAJC3, DNAJC8, DPYSL5, DRAXIN, DTWD2, DUSP6, DYNC1H1, DYNC1LI2, EARS2, EEF1AKMT1, EFCAB14, EGLN1, EHD4, EIF1AX, EIF1B, EIF2AK1, EIF2B5, EIF2S2, EIF3A, EIF3B, EIF3C, EIF3D, EIF3E, EIF3H, EIF3I, EIF3K, EIF4A2, EIF4B, EIF4E, EIF4EBP2, EIF4G1, EIF4H, EIF5, ELAVL3, ELL, ELL2, ELMOD2, ELOF1, ENDOD1, EOMES, EPC1, EPHA2, EPN1, EPS8L1, ERCC4, ETFB, EVI5, EVPL, EWSR1, EXOSC9, EXT1, F2, F2RL1, F3, F7, FABP4, FAIM2, FAM13A, FAM43A, FAM89A, FANCB, FANCF, FASTKD2, FBF1, FBP1, FBXO32, FBXO46, FBXW2, FBXW9, FDFT1, FDPS, FDX1, FEN1, FETUB, FGF18, FGFRL1, FIGLA, FIS1, FKBP10, FKBP3, FKBP8, FN1, FOXJ3, FOXK2, FSTL1, FTSJ1, FUCA2, FUT9, G3BP2, G6PD, GADD45A, GADD45G, GALE, GALNT7, GARRE1, GBP1, GCN1, GDI2, GEMIN7, GFUS, GGA1, GGNBP2, GIMAP7, GIP, GLB1, GLCCI1, GLUL, GNAI2, GNB1L, GNL3L, GOLT1B, GOSR1, GOT2, GP2, GPBP1L1, GPHN, GPR63, GPS2, GPX1, GPX2, GPX4, GRAP2, GRK5, GRN, GRPEL1, GRWD1, GSN, GSTK1, GSTM3, GSTO1, GTF2IRD2B, GTSE1, GUSB, GYG1, GYS1, HABP4, HACL1, HADH, HARS1, HCFC1, HEATR1, HEBP2, HECA, HECTD1, HLA-B, HLA-DPA1, HMGB2, HMGB3, HMGCL, HMGCR, HMGXB4, HNRNPA1, HNRNPH1, HNRNPL, HNRNPR, HPRT1, HSD17B14, HSD17B3, HSP90B1, HSPD1, ID1, ID2, ID3, IER5, IFIT5, IGFBP6, IGHMBP2, IL1R1, ILK, IMP3, IMPDH2, ING5, INPP5B, INSR, INTS4, IPO4, IPO5, IQGAP1, IRF8, ITGA9, ITGB1, ITGB2, ITGB5, ITM2B, JAK1, JPT1, JTB, KANK1, KAT5, KCNJ10, KCNJ8, KCTD10, KCTD9, KDM1A, KDM1B, KIAA1586, KIF2C, KIF4A, KLF2, KLF4, KLF6, KLHDC2, KLHDC4, KMT2C, KMT5A, KPNA2, LAMB1, LARP1, LARP6, LAS1L, LDB3, LGALS2, LGMN, LGTN, LHX8, LIAS, LIMS1, LIPG, LMAN2L, LMNB1, LOX, LPP, LRRFIP2, LRRN3, LSM4, LSM5, LSM7, LYAR, LYRM1, LYRM4, LZTR1, MACROH2A1, MACROH2A2, MAL, MAL2, MAN2B1, MANF, MAP1LC3C, MAPK3, MAPKAP1, MAPKAPK3, MARCKS, MAT2A, MCL1, MCM3, MCPH1, MDH1, MDH2, ME1, MEFV, MEPCE, MESD, METAP2, MFAP1, MFSD1, MGAT4A, MGST3, MKI67, MLF1, MMADHC, MNAT1, MOB4, MOSPD1, MPC2, MPHOSPH10, MPHOSPH8, MPHOSPH9, MPPED2, MPST, MRC1, MRPL16, MRPL19, MRPL3, MRPL30, MRPL35, MRPL37, MRPL39, MRPL42, MRPL46, MRPS14, MRPS18C, MRPS30, MRTFA, MRTO4, MSH6, MT-ND2, MT-ND5, MTHFD2, MTMR6, MUC1, MYH2, MYL7, MYOC, MYOF, NACA, NADK, NAMPT, NANS, NAP1L1, NCOA5, NDFIP2, NDNF, NDUFA6, NDUFA9, NDUFB1, NDUFB11, NDUFB6, NDUFB8, NDUFS3, NDUFS4, NDUFS5, NDUFV2, NDUFV3, NECAP1, NEDD8, NEK1, NELFE, NFKBIA, NFYB, NHERF1, NIPA1, NLRC5, NMI, NMRK2, NOC2L, NOP53, NOP56, NPM1, NSA2, NSDHL, NSFL1C, NSG2, NT5C1B, NUCLEOLIN, NUDC, NUDCD2, NUP133, NUP54, NXF1, NXPE3, NXT2, OARD1, OLA1, OLFM4, ORC4, OS9, OSBPL6, OSBPL9, P4HA2, PAN2, PANK1, PARP1, PAXIP1, PBRM1, PCLAF, PCSK2, PCYT1A, PDCD10, PDCD11, PDCD2L, PDCD6, PDE6D, PDF, PDIA4, PDIA5, PDLIM4, PDLIM7, PEDS1, PERP, PEX13, PFDN5, PFKM, PGAM1, PGBD4, PGLS, PGRMC1, PHPT1, PI4KA, PICALM, PIGT, PIGX, PIK3CA, PIK3R1, PIP5K1B, PIP5KL1, PITPNA, PJA2, PKMYT1, PKN1, PKP3, PLAC8L1, PLIN2, PLK2, PLPP2, PLXNA3, PMP22, PMPCA, PMPCB, PNN, POLH, POLR1C, POLR2J, POLR3F, POP7, POPDC3, PPA1, PPARD, PPFIBP2, PPIB, PPIL6, PPM1G, PPP1CC, PPP1R12A, PPP1R14A, PPP1R15A, PPP2CA, PPP2R1B, PPP2R2D, PPT1, PPWD1, PQBP1, PRAG1, PRC1, PRDM12, PRDM9, PRDX1, PRELID3B, PRIM2, PRKAR1A, PRKCH, PRKCSH, PRMT3, PRMT5, PRPF19, PRPS2, PRPSAP1, PSMA1, PSMB7, PSMC2, PSMC3IP, PSMC6, PSMD12, PSMD4, PSMD5, PSMD7, PSMD8, PTBP1, PTBP2, PTEN, PTGES3, PTGS1, PTP4A3, PTPN1, PTPN13, PTPN23, PTPN4, PTPRE, PTTG1IP, PUM3, PWP2, PXN, PYGB, PYROXD2, QPRT, QSOX1, R3HDM1, RAB11FIP2, RAB32, RAB35, RAB5C, RAB7A, RABEP2, RABGEF1, RACGAP1, RANBP2, RARS1, RASAL2, RB1CC1, RBM25, RBM39, RBM45, RBM8A, RBMS2, RCAN2, RCVRN, RER1, REXO2, RFC2, RFC4, RFESD, RGS1, RGS21, RHEB, RIOK1, RIT1, RLF, RMC1, RMI2, RND3, RNF113A, RNF14, RNF214, RNF8, ROMO1, RPAP2, RPAP3, RPE, RPIA, RPL21, RPL26, RPL36AL, RPL7, RPS12, RPS15A, RPS19BP1, RPS6KB1, RPS9, RRBP1, RRM1, RRP12, RSBN1L, RSL1D1, RSPRY1, RTEL1, RTN3, SAR1A, SAT1, SCAMP4, SCAPER, SCCPDH, SDC3, SDCBP, SDHA, SEC11A, SEC14L1, SEC23A, SEC24C, SEC24D, SENP1, SERF2, SERP1, SERPINH1, SESN1, SESN3, SET, SF3B6, SH3BGRL, SIVA1, SIX3, SLAIN1, SLC10A1, SLC12A2, SLC16A7, SLC16A9, SLC19A3, SLC25A3, SLC29A3, SLC2A3, SLC44A1, SLC44A2, SLC45A3, SLC5A3, SLC6A6, SLC7A5, SLCO5A1, SLTM, SMARCA5, SMARCAD1, SMNDC1, SNAPC1, SNAPC2, SNRNP200, SNRPB, SNRPD1, SNRPD2, SNRPG, SNW1, SNX10, SNX12, SNX16, SNX4, SORD, SOX4, SP140, SPAG5, SPART, SPATA20, SPCS1, SPCS3, SPECC1L, SPI1, SPIC, SPINT1, SPTAN1, SQOR, SRA1, SREBF1, SRP14, SRRT, SRSF10, SRSF11, SRSF2, SRSF3, SRSF5, SS18, SSNA1, SSUH2, SSX2IP, ST6GALNAC5, STAT1, STAT3, STEAP3, STIP1, STRAP, STRC, STRN3, STX16, STX7, STXBP2, SUCLG1, SUMO2, SUMO3, SUN1, SUSD6, SYNJ2BP, SYTL4, TACSTD2, TAF10, TAF15, TAF5L, TAGLN, TAP1, TARDBP, TBC1D9, TBCC, TBL3, TBP, TCF12, TCF20, TCN2, TCP1, TDG, TDRD7, TECPR2, TENT4B, TENT5A, TESMIN, TEX9, TFB2M, TFEC, THBS1, TIMM17A, TIMP2, TJP1, TK1, TKT, TLE3, TLN1, TM9SF3, TMED9, TMEM131, TMEM132C, TMEM14C, TMEM237, TMEM258, TMEM33, TMEM94, TMOD4, TNFAIP6, TNNC1, TNPO3, TNRC6B, TNS2, TOB1, TOE1, TOP1, TOP2A, TP53RK, TPD52L2, TPI1, TPM1, TPM3, TPR, TPX2, TRAFD1, TRAPPC3, TRAPPC4, TRDN, TRIAP1, TRIM29, TRIM35, TRMT5, TRMT9B, TRNAU1AP, TSHZ3, TSPAN15, TSPAN16, TSPAN8, TTC3, TUBA1C, TUBA4A, TUSC2, TXLNA, TXNIP, TXNL1, UACA, UBA52, UBE2D4, UBE2E3, UBE2J2, UBE2S, UBE2V1, UBE2W, UBFD1, UBR5, UBR7, UBTF, UCHL1, UGP2, UHRF1, UMPS, UQCRB, UQCRC2, UQCRH, USF1, USP12, USP14, USP20, USP38, UTP20, VBP1, VDAC2, VIPAS39, VLDLR, VPS13A, VPS13D, VPS26C, VPS33A, VPS37A, WASF3, WASHC3, WDR13, WDR3, WDR36, WDR43, WDR44, WDR48, WDR55, WDR76, WDTC1, WLS, WRAP73, XRCC4, XRN2, XTBD1, YIPF5, YLPM1, YWHAZ, YY1, ZBED4, ZBED5, ZBTB12, ZBTB17, ZC4H2, ZDHHC6, ZFAND6, ZG16, ZHX2, ZMPSTE24, ZMYM4, ZMYM6, ZNF135, ZNF16, ZNF180, ZNF182, ZNF189, ZNF205, ZNF207, ZNF214, ZNF22, ZNF227, ZNF234, ZNF263, ZNF286A, ZNF292, ZNF333, ZNF385D, ZNF408, ZNF430, ZNF436, ZNF483, ZNF500, ZNF510, ZNF511, ZNF551, ZNF568, ZNF572, ZNF587, ZNF592, ZNF593, ZNF678, ZNF700, ZNF706, ZNF776, ZNF782, ZNF85, ZNF93, ZP3, ZPR1, ZRANB2, ZRSR2, ZSCAN10, ZSWIM6
